Source: Rummagene, which extracts columns of genes from supplementary tables. Genes are given as human symbols even where the study used another organism, and not in the table's order.

Genes (5): C3 C2 C6 C7 C5
Column: 41467_2024_55420_MOESM4_ESM.xlsx-Fig_4AB-Unnamed_3

Genes (6): RBM12 STARD8 WDR1 DENND4B MYLK ZMYM5
Column: 41467_2024_55420_MOESM4_ESM.xlsx-Fig_4E-Unnamed_1

Genes (7): CHD4 DNHD1 SLC6A20 BICD1 RSF1 SYNE1 CNKSR1
Column: 41467_2024_55420_MOESM4_ESM.xlsx-Fig_5G-Unnamed_4

Paper: PMC11733228
